Gene lists read by software from the paper's tables and supplementary files (Rummagene). Names were converted to human gene symbols, whatever the organism studied; row order is not kept.

Genes (19): ATIC DDB2 FANCA GNAS NONO NPM1 PBRM1 PCM1 PDE4DIP PTEN RPL10 RPL22 RPL5 SF3B1 SMARCE1 SRSF3 SUZ12 TCF3 ZMYM2
Column: 12935_2018_Article_681.nxml--Symbol; 12935_2018_Article_681.nxml--AT_RT_vs_KRT; 12935_2018_Article_681.nxml--AT_RT_vs_Brain; 12935_2018_Article_681.nxml--KRT_vs_Kidney
Caption: genes were also differentially expressed in the ‘three-set overlap’ group. After comparing with the **4**  The dysregulated co-expression pairs retrieved for the 19 PCGs, and the number of the corresponding co-expressed lncRNA (namely “degree”)GNASNONONPM1PBRM1PCM1PTENRPL10RPL22RPL5SF3B1SRSF3TCF3ZMYM2DDB2PDE4DIPSMARCE1SUZ12ATICFANCA

Paper: PMC6245545
